Paper: PMC11957025
Source: Rummagene, which extracts columns of genes from supplementary tables. Genes are given as human symbols even where the study used another organism, and not in the table's order.

Column: media-1.pdf-2-Unnamed_2
Genes (16): ODC1, IQSEC2, TMEM80, YIF1B, GRTP1, PFKFB2, ZMYND11, PDE4D, SEPTIN9, TSLIG3C, HNRNPC, PFKFB1, NEXN, GGACT, FKBP2, CREM

Column: media-1.pdf-2-Unnamed_8
Genes (14): RHNO1, ACYP1, GGN, NPHP1, RPGR, MAPK9, NDRG4, PFKFB2, FHL1, PFKFB1, HIP1R, HFE, MFF, SLC44A1
